Paper: PMC7804126
Gene lists read by software from the paper's tables and supplementary files (Rummagene). Names were converted to human gene symbols, whatever the organism studied; row order is not kept.

Column: 41598_2020_Article_79869.nxml--Transcription_factor
Caption: activities of M3, M4, M5, and M6 were significantly reduced in MCF-7 cells (Fig. **2**)  Potential transcription factors binding to the proximal and/or minimal promoter regions of NME1 promoterCTCFEGR1ELF1EGR2EGR3ELF5GABPAKLF2KLF6OLF1PU.1
Genes (10): CTCF, EGR1, EGR2, EGR3, ELF1, ELF5, GABPA, KLF2, KLF6, SPI1
